Gene lists read by software from the paper's tables and supplementary files (Rummagene). Names were converted to human gene symbols, whatever the organism studied; row order is not kept.

Genes (18): ARID1A, ARID2, AXIN1, CCND1, CDKN2A, CTNNB1, FGF19, IRF2, JAK1, KEAP1, KMT2A, KMT2C, NFE2L2, PIK3CA, RB1, RPS6KA3, TERT, TP53
Column: fgene-09-00261.nxml--Gene
Caption: et al., 2013; Kan et al., 2013; Nault et al., 2013; Ahn et al., 201**4**  Recurrent somatic mutations in HCC tissuesTERTCTNNB1AXIN1TP53IRF2RB1CCND1CDKN2AARID1AARID2MLLMLL2MLL3MLL4RPS6KA3PIK3CAFGF19NFE2L2KEAP1JAK1GeneTERT, FGF19, CCND1, MET, MTDH, BCL9, VEGFACDKN2A, CDKN2B, CDKN2B, AXIN1, IRF2, ARID1A, RPS6KA3

Paper: PMC6060371
